Source: Rummagene, which extracts columns of genes from supplementary tables. Genes are given as human symbols even where the study used another organism, and not in the table's order.

Genes (108): RAB36, TNK2, SLC2A11, GGCT, NR3C2, CEBPD, MAP7D2, TM2D3, TRPC4AP, DCAF15, RBPMS, TAF6, RGS16, PGK1, CDIN1, BPGM, INTU, ISG15, CNNM3, ATP2C1, ADCYAP1R1, CLDN2, ERMP1, C12orf57, MEX3B, AGPAT4, RAP2A, PDZK1IP1, MPHOSPH10, TIPRL, SLC23A3, TEF, ZFAND1, SLC38A1, SOX9, SAMD4B, SCYL3, NENF, GATAD1, UBE2D3, SLC39A1, CNTN1, MPRIP, TMEM11, FAM3C, OSBPL7, SDHAF4, TMEM39B, TSR2, MED7, RNF5, ZNF669, OXER1, BEND4, ADAMTS19, SLC25A20, ZNF789, SRP9, RARA, TAP1, TMEM139, HEXA, TNFRSF1A, PCF11, NPY2R, HSPA1B, PUM1, VBP1, TSC22D1, ITPRIPL1, MTO1, LUM, CPA3, SMG7, PCNX2, PEX16, ADGRG6, BMP2, NDFIP2, PGCKA1, QTRT2, LMTK2, ZNF777, C6orf141, IFT80, EBPL, EVC, TBP, NDUFA6, EMILIN2, MUC3A, RGL2, FAT4, RBPJ, MED13L, SRP19, HCCS, YWHAG, GLS, CCNC, INHBE, PIAS1, SAMD11, IKZF4, GFRA1, AKAP9, USP13, USP22
Column: supp_gkv1491_nar-01150-met-k-2015-File011.xlsx-Differentially_expressed_genes-Differntially_expressed_PBX1_and_NOTCH3_common_genes_under_siPBX1_Fold_Change_FC_1_3
Caption: SUPPLEMENTARY DATA

Genes (124): USP13, IRX3, HADH, CYC1, HCCS, PEX16, REPS2, NCOA1, DNAJC3, PRICKLE1, NDFIP2, SAMD11, SOX9, CCNC, TRAPPC2, SMG7, RNF144B, ATP2C1, CREB3L4, HES4, SHMT1, PINK1, LMBR1, CSPP1, RNF13, ERMP1, MPRIP, PGK1, P2RX3, TMEM11, UBQLN2, FAM131A, SOX2, UBE2D3, EPHB3, ETFRF1, MAP2K3, HDDC2, PLPP5, UNC13D, UGT2B7, GTSE1, NME7, GFRA1, TMC4, SCYL3, CTDSPL, GGCT, RGS16, MANBA, SLC38A1, SIAH2, NDUFS3, POLQ, IL17RB, TAP1, CNNM3, EBPL, MARCKS, SCAP, RNF5, SLC25A20, SLC41A3, HEY1, MYOM1, QTRT2, B3GALNT1, SRP19, BLOC1S1, RBPMS, TAF6, LAP3, PTPN13, ADGRG6, ABHD12, ERBB2, CACHD1, KLHL18, IRX5, AP3M2, RARA, GAS2L3, SRP9, ZNF777, TRPC4AP, GFM1, USP1, SLC39A1, CEBPD, PCNX2, TP53I3, TMEM62, CD99L2, TSC22D1, NDUFA6, TIPRL, USP22, NENF, CNOT10, MRPL41, YWHAG, DACH1, FOXO1, MBD6, SOCS6, UBFD1, TNFRSF1A, FAM3C, TMEM39B, DCTN3, RNASEL, ISG15, SAMD4B, PIN1, IGSF3, IL6, VBP1, ITSN1, MGST2, AP4M1, TRAPPC5, CEMIP2, TTLL5, ZFAND1
Column: supp_gkv1491_nar-01150-met-k-2015-File011.xlsx-Differentially_expressed_genes-Differntially_expressed_PBX1_and_NOTCH3_common_genes_under_siNOTCH3_FC_1_3
Caption: SUPPLEMENTARY DATA

Genes (319): FOXO1, WNT2B, MGST2, EBPL, INTU, SLC39A12, ASB12, SCARA3, SULT1E1, MAGI3, RGR, DUOXA1, IFT80, RBPMS, CNTN3, RAP2A, HIVEP2, TCHH, ASB13, RNASEL, NENF, MPHOSPH10, HLA-DOB, MARCKS, MPP1, ACP3, GLS, IL12A, CREB3L3, SNTG1, RASAL1, THUMPD2, HCCS, KLHL18, C6orf141, CA5B, CTDSPL, VEGFD, TIPRL, SIAH2, C1orf21, TXNRD1, UTP20, IGSF3, ADH7, TNFAIP2, TMEM39B, MAN1A1, TRPC4AP, CYP26B1, PGCKA1, TSC22D1, CEBPD, ERBB2, TMC4, AMOTL2, MED7, PEX16, TTC22, TRPM4, QRSL1, HEXA, GPRIN3, SLC23A3, FGF2, CKMT2, MYORG, CLDN11, RNF144B, SLC8A1, SOX9, GSX1, ZFAND1, KCTD7, ADGRB3, OPN1SW, PTPN18, GTSE1, MBD6, DTX4, STARD3NL, RAB6B, DCD, AKAP9, SAMD4B, ADAMTS19, INHBE, TM4SF4, PCF11, SLC38A1, DUOXA2, TNFRSF1A, DLL4, DNAJB5, OLFM3, IL34, IRX5, TMCO5A, LMTK2, UBE2D3, RARA, DHRS7B, C8orf58, FREM2, RGL2, ZCCHC18, DOP1A, ITPRIPL1, OXER1, TM2D3, CD99L2, HES4, BLOC1S1, HES1, ETFRF1, RBPJ, SPAG16, TEF, CHODL, PDZK1IP1, CNTN1, TMEM31, IKZF4, CLCN3, NME7, IL6, SLC25A31, MYH15, FAM3C, SLC16A11, ABHD12, LST1, REPS2, FGB, ADCYAP1R1, BRI3, BCL6B, UBQLN2, ISG15, MAP2K3, TTLL5, TAPBPL, CNNM3, DEPP1, TMEM117, CTSO, PBX2, SYTL3, NOTCH4, RNF5, STARD13, SLC13A5, LTA4H, PPP1R14D, ZNF777, TAP1, SCRN2, AP3M2, FAM131A, CCR7, BBS12, ARHGEF9, RIPPLY1, ABTB3, TMEM106B, MAGEE1, MTO1, BAZ2A, OSBPL7, TUBA8, HSF2, MUC3A, IL1B, MRPL41, TRAPPC5, SAMD11, TTPA, GFM1, HEY1, COL9A1, SAXO6, SOX2, CDIN1, EGR4, EMP1, LSM6, TUBGCP2, CEMIP2, POLQ, BMP2, SLC12A8, HADH, GRAMD1C, ADGRG6, USP13, GCNT4, ROBO4, SLC6A14, MAP7D1, C1orf116, DNAJC5B, ERMP1, ITSN1, PCNX2, SQOR, TMEM139, EMILIN2, DNAJC3, ADARB1, NR3C2, NEK10, ARNT, GATAD1, RGS16, CYC1, CREB3L4, UNC13D, GGCT, P2RX3, LMBR1, USP45, FETUB, APOM, C12orf57, ZNF804B, UBFD1, PRICKLE1, LMOD2, CFI, DCTN3, USP43, ALOX12, SOCS6, MARK1, USP1, CLDN2, FOLR2, CNOT10, CCNC, SHMT1, SRP19, WNT4, CRCT1, RNF13, AGPAT4, TNK2, PLPP5, DACH1, MPRIP, ZNF273, LHX9, OPN4, AGER, MED13L, CSPP1, MANBA, PADI4, SMG7, QTRT2, NCOA1, YWHAG, GFRA1, PDE10A, PAQR9, USP22, RAB9B, TPD52, PCGF3, ADGRG5, AMIGO2, NDRG2, KCNJ16, IGFBP1, BEST1, WNT2, PGK1, DNAJC13, KY, TRAPPC1, GAS2L3, ZFHX4, ATP2C1, SDHAF4, SMAD4, SIGLEC10, SLC41A3, KIF13B, ALPK2, TMEM62, IL17RB, FANCM, KLF5, ABCB8, NPY2R, IRX3, FARP2, RASSF9, H1-6, BICC1, NCR3, NAF1, SCYL3, SPATA46, S100A7, BRD2, PHLDB2, ZNF789, VSX1, KCNMB2, LRFN5, HIVEP3, LENG1, EYA4, TAF6, GHSR, HDDC2, ATXN7L1, CNTROB, ARRDC4
Column: supp_gkv1491_nar-01150-met-k-2015-File011.xlsx-Differentially_expressed_genes-Differntially_expressed_PBX1_and_NOTCH3_common_genes_under_GSI_FC_1_3
Caption: SUPPLEMENTARY DATA

Genes (145): MBD6, IFT80, CSPP1, GAS2L3, ITPRIPL1, RARA, SCYL3, TMEM139, TRPC4AP, QTRT2, RNF144B, DACH1, NME7, AKAP9, NENF, SOX2, USP22, PEX16, CNOT10, TMEM62, HEY1, TMEM39B, UBE2D3, SLC38A1, TAP1, SOCS6, LMBR1, HCCS, ATP2C1, MAP2K3, INTU, GATAD1, INHBE, LMTK2, MED13L, HES4, SRP19, ZFAND1, TNFRSF1A, TMC4, AP3M2, KLHL18, HEXA, PRICKLE1, RNF13, POLQ, IKZF4, IRX5, MRPL41, UBQLN2, USP13, SOX9, MANBA, DNAJC3, OSBPL7, CNTN1, CDIN1, FAM131A, MARCKS, PLPP5, GGCT, ZNF777, HADH, ZNF789, ERMP1, SIAH2, FAM3C, CYC1, HDDC2, IGSF3, ETFRF1, USP1, PGK1, PGCKA1, CLDN2, ADAMTS19, CCNC, NPY2R, GLS, ABHD12, RAP2A, NCOA1, OXER1, YWHAG, MTO1, FOXO1, TAF6, TIPRL, RNASEL, PCF11, AGPAT4, IL6, CREB3L4, RGL2, REPS2, SAMD11, SHMT1, SLC23A3, SLC41A3, ERBB2, TM2D3, RGS16, CEMIP2, IRX3, UBFD1, ITSN1, TSC22D1, TTLL5, SDHAF4, ADCYAP1R1, NR3C2, TRAPPC5, ISG15, CEBPD, MGST2, SAMD4B, BMP2, TEF, CNNM3, RBPMS, MED7, PCNX2, TNK2, MPRIP, DCTN3, RNF5, C6orf141, RBPJ, MPHOSPH10, BLOC1S1, GTSE1, MUC3A, P2RX3, ADGRG6, GFM1, UNC13D, SMG7, PDZK1IP1, EBPL, EMILIN2, IL17RB, CD99L2, C12orf57, CTDSPL, GFRA1
Column: supp_gkv1491_nar-01150-met-k-2015-File011.xlsx-Differentially_expressed_genes-Final_gene_list_149_genes
Caption: SUPPLEMENTARY DATA

Genes (2136): SLC30A4, NTHL1, LRP11, CHODL, PPP1R17, DNM3, ELL2, TM2D3, ITSN1, NRCAM, MRPL15, ZCCHC18, GJB6, MAGEB3, L3HYPDH, DLX2, NOTCH4, MYO7A, INTS8, TMSB15A, TRAPPC6B, TEX35, SIAH2, PJA1, CDAN1, GABRQ, RALYL, SPOPL, CERS3, UBA3, MRPS24, UGT2A1, DCAF12L1, GPR15, CYP26B1, BRINP1, SPTBN5, PDHA2, RPS26, ITGB8, GPRASP2, APOB, KCP, ANP32A, CACNA1E, MAVS, STAC2, STAG1, NCOA1, ENO2, SASH3, MYLK4, PSMB9, LRRC72, PCBP4, AQP9, SFRP4, TNFAIP8L2-SCNM1, PRPF18, PIP4K2B, INTS13, POU3F2, MPP1, WDHD1, TAF6, CTTNBP2, ACOT4, LAT, SLC17A1, SLC4A2, OSR1, CELSR2, ORAI2, TTLL5, CRISPLD1, ZP3, CD1E, FZD9, DNAJC1, RFX6, ACTB, NENF, MED28, SPAG16, AFAP1L2, MYL12A, VAX1, ZNF674, CYP7A1, CHRM2, GTF2H5, CIB4, KRTAP19-3, SOX9, CDC50A, ZNF713, CLOCK, GCN1, DNAJB5, MUC13, CTIF, PPARGC1A, FAM131B, IL17D, PNISR, ZBTB14, MYOM3, KLHL38, HDDC2, ADAMTS19, AMIGO2, CYP26A1, NCEH1, CTNNBIP1, NSDHL, CREB3L4, FAM47E-STBD1, PTGFRN, NOP9, TF, RASGEF1C, TPBG, PDZD11, RASAL1, BEST3, PIK3R1, ZFHX4, ZIC5, BEST1, WNT16, NPHP1, DCST2, NEDD4, GNAT3, GABRA5, TEC, TSC22D3, AIPL1, YPEL3, CLDN18, PHF21A, GPRASP1, NCKAP5L, ALKAL1, PLAU, CHRNA1, ATF1, SACK1G, TNS1, HUS1, NUCKS1, SPTBN4, CADM3, SHB, R3HCC1, ACOT9, CHFR, ETFRF1, NECTIN4, ZNF843, PAGE3, ERV3-1, PYDC2, SLC38A4, TCHH, SCMH1, LAP3, CCL2, TMEM151B, PHEX, TRIL, CPE, ELAVL3, UNC13C, TRPC3, CLDND1, EPB41L3, CLDN2, SMPX, ACKR5, H1-8, SGCG, FBXO30, PP2D1, FASLG, MCM7, MDN1, ENY2, KIF21A, OR10J1, B3GNT7, CNNM3, HORMAD2, RASSF1, SLC25A39, SCARA3, SPATA16, TRAT1, PPP1R9A, IGSF3, APBB1, HOXC8, CDKL5, TAS2R50, JPH1, MBD6, TDRD3, RNF216, FANCM, TXLNG, HADH, RGS8, ADAMTS6, FABP2, RMP64, MANBA, AOPEP, OR11L1, LYRM7, CTH, MN1, GAS2L3, ODR4, HOXD3, CDX2, UPK3B, SLC29A1, RPL5, ETFA, TBC1D5, ZFR, PARG, YWHAG, LSM6, GPAM, FSAF1, BRD2, SNX12, CLEC1A, DNAJC3, DPPA4, TMEM139, ZNF226, LRFN4, SORBS1, USP11, KIF4A, RASGEF1A, LY96, C10orf67, PRR32, BDP1, FOXD2, CNTN4, TIGD2, ERAP2, CCDC148, TRAM2, PHKA2, SPMIP9, DTX4, KANK4, P2RY14, RFX1, HAO2, PIDD1, RBM39, RXFP3, KRT32, FGA, DPT, MARK1, PPA2, TIMELESS, SEM1, IFT52, DDX51, DCST1, C9orf152, PCDH17, GPR15LG, CPAMD8, PUM1, FRG2, GPT2, JTB, HEXA, TAS2R13, CSRNP1, MAGEC2, OR10A7, TTPA, DCTPP1, CR1, NECAP2, FSHR, PHACTR2, RAB40AL, SEZ6L2, SCG5, SMIM23, FBXL22, SLC16A12, PSMG2, LINGO4, C8orf44-SGK3, ADH7, CDR2, RPS6KA3, FARP2, NID2, HDAC5, STX7, PJVK, RAD54L2, MTMR10, VTI1B, RNF223, PLEKHG2, RP1, SAP18, OR2AP1, LYRM2, C8orf58, NMI, H1-6, SCP2D1, COQ9, SRP9, BEND7, ZFAND1, EGR2, FGF2, OR2A14, LDB1, METTL16, BLOC1S1, PCDHGB4, SYAP1, PCDHA2, AP4M1, SLC16A13, EGFL8, STAT1, TIGIT, CNTNAP5, EDRF1, IDS, PRRX1, CD101, NPVF, PCDHA1, ATXN7L1, GLG1, JCAD, ERGIC2, LYG2, PRKAB2, SLC25A31, KCNMB1, DHX9, LRAT, PEX26, HAND2, FUT9, TAS2R41, FOLH1, GPR22, HTR4, BEND4, RBP4, C12orf56, RPA2, MIER3, ACSM1, METTL24, TMCO5A, BLTP2, C21orf91, ARL4D, SPINT1, KRIT1, SLC38A1, ZNF43, CAVIN2, SENP1, ABCA9, ECHS1, OSBPL11, ABCB8, ZDHHC14, GPR135, CD58, DUOXA2, PRKAG2, KCTD8, B4GALT1, OXTR, UGT3A1, MAGEB4, TMIE, FBXO40, ROBO4, CD47, RGR, TMEM62, RAC1, TSPAN14, HAS2, CSRP1, MORC2, TFRC, C2CD5, NUDCD2, C8orf33, MCUR1, UBFD1, PMPCB, FAM47A, TTC22, ADPRH, HPRT1, ZFP57, PHF11, SPTB, MPIG6B, TMCO2, MAP2, TDRP, USH2A, HDHD5, CHCHD7, FREY1, ACTR6, NDST2, DLX5, DUOXA1, UPP1, LRCH1, FAM131A, RASSF8, UGT8, KRTAP4-3, ELOVL3, GARIN6, ANKRD13C, N4BP2L1, SAP30BP, BMP4, C1orf116, ERBB2, LRRC46, TRAM1, HDGFL1, USP43, MROH9, FRMD4A, ZNF669, GPR31, GHSR, EZHIP, FMO5, EPS8, VSX1, DGKH, IL36A, SLC60A2, SMLR1, SPATA20, GRAMD1C, UQCRC2, C6orf141, NBEA, POLR3H, NAPG, BICC1, HSF2, RFX4, RNF125, CLCN3, BBS12, VPS37B, MUC3A, CLN5, FASTKD3, SYNPO2L, GSX1, ZFYVE19, MON2, PDGFRB, CHD6, FAM3C, SYT1, TOP1, CGAS, TDRD1, PRR16, PLSCR5, SPICE1, LENG1, AGXT2, ADCK2, TCEAL3, SPRR4, WSB2, DNAJC2, NKX6-1, FKBPL, OR13J1, PDZD7, SAMD11, FERD3L, MYO3A, ARAP1, PPIF, CDK5, M6PR, TNFSF4, KCTD7, FAM228A, IPO4, CSF1, LRTM1, MAP7D2, HHLA2, EIF2S3, MAGI1, HES1, GSAP, TMEM68, TRAPPC3, PI4KB, CFAP44, DNASE2B, CDHR2, ATP5PO, TUBGCP2, GRM1, CCNC, PDE10A, UBQLN1, EZH2, SLC39A1, SAT1, HEY1, OR2G2, PRC1, SLC48A1, FAM162B, C3orf52, COL6A6, STARD7, SKIL, EMILIN1, LALBA, TEX13B, RNF152, SH3BP5L, MST1R, TIPRL, DENND5B, DUSP23, CETN2, XAGE5, AASS, IL13RA1, ABCB1, DUSP21, TNFSF13B, TMEM106B, IGFBP1, EXOC1, SMIM3, CSGALNACT1, AMOTL2, ALG6, RHOV, SLC25A28, ACAD11, HGD, GOLGB1, TCAP, RHEB, PCNX2, CEBPD, MYORG, SKIC8, ZHX3, NCAPH, GUCD1, AFF2, HTR2C, PSTPIP1, TPX2, MORC1, PDSS1, PDE1C, THSD7A, GRM5, SUMF2, TTC9C, SLC22A6, TARS3, TMEM39B, OR5C1, HRC, HMGCS2, DTX3L, CHURC1-FNTB, PLXND1, GPC5, CYTIP, DCT, C2orf80, ITGB1, KCNK18, PLA2G1B, EBLN1, NEURL3, BCL6B, KRTAP5-9, PAPPA2, KIF13B, TRPA1, TNFRSF1A, PTPN7, EMP1, SLC16A11, CERS6, PPOX, RPL37, NADK, CTSO, THAP5, ZIC4, OR5A2, PILRA, DLX6, PTPRA, TAP1, AIDA, DCD, TRIM61, CORO6, EIF2AK1, OR52B6, SQOR, ARGFX, SCGB1C2, SYTL3, SMPDL3B, IGF2BP3, UGT2B4, MAGEB17, MBTPS2, ERMP1, CHST5, HSBP1, HSPA1B, CSRP2, AARS2, SGPP2, DNAJB9, NEUROD6, CA14, CLCN1, EOMES, MAPRE2, MAP7, BRD4, NAA30, PCK2, C4BPB, IMPA1, CHIA, METTL1, TTC39A, FMN1, ELOVL5, DOCK10, AKR1D1, NOBOX, S100A4, ZDHHC19, RGS4, REG3G, MSC, CPA6, TPBGL, SRP19, OR2A12, ISG15, ZNF587B, PBX2, RBFA, CILK1, HLA-DRA, TBP, SLC17A8, HOXA10, OPN5, PIGB, TAS2R4, ALOX15B, ACTG2, RARA, ZNF488, CHL1, C7orf25, C12orf57, CCDC152, EXOC5, SLC5A10, IL6, ZNF804B, RPL8, DRC5, CCNL1, CYREN, GMFB, KCNJ12, SLITRK1, BCLAF1, TUSC3, SCAF8, CFTR, IL36B, RAB41, S100A5, NEK10, OR10K2, VAMP1, CC2D1B, TP63, SNTG1, FMO4, POLR2E, PSMD14, SRD5A3, DRC7, FNDC7, UBL5, MXI1, TMA16, LTN1, TSFM, ZNF155, CMAS, CBLL1, HSD3B1, VIPR1, DLG3, AADAC, GLS, HP, FGB, SCYL3, DYNLT1, ARL8A, SRPX2, NT5E, ZNF485, RAD18, P2RX3, INSC, SCAP, ATOH7, FBXL17, BTN1A1, LRFN5, FXYD4, HOXA2, LACRT, RNASEL, OTUD7B, MED13L, DOP1A, BRI3, CXCL12, EVC, MYBPHL, BAZ2A, ANAPC2, CRYZ, AADACL4, OPALIN, CNGA1, EMILIN2, NAA25, GPRIN3, AQP5, TRPV2, RNF144B, INMT, ROMO1, IP6K2, PPP1R12A, CDIPT, HEATR1, ZCCHC12, NCR3, ARSF, ALPK2, TEX264, OPN1SW, ENOSF1, RABL3, LSP1, LRRC8C, SIGLEC10, SLC38A2, NLGN1, SATB1, USP22, PEX5, NUDT17, ANKRD1, OC90, ZDHHC15, AGPAT1, VAV3, PSMD7, APEX2, IFIT3, NPY2R, TAFA3, PCDHA4, ADAM22, CNIH3, TM7SF3, LSM1, RPE, TCEAL6, MNMIP1, STARD3NL, INAVA, SERPINE1, ARL13B, RIMS2, USP13, PTPRH, CAB39L, WNT4, SON, HTRA1, DNAJC13, HCCS, KDM5C, SMAD4, BTNL2, MIEN1, SCRN2, CXCL9, SLC39A12, TNXB, VBP1, MTMR1, ADGRB3, KLB, FGFR1, MROH2B, NUMA1, PTGER4, PHOX2B, MESP2, RGN, CEP290, IL13RA2, ADAMTS1, IL4I1, DNAJB4, TNNI2, EMC4, ADAMTS4, TYRO3, PLPP5, SOX2, GFRA1, ENTPD4, ZNF774, CD55, LUM, EPHA1, KMT2C, EIF3E, CPD, SRPK2, SMIM43, LRRC23, SLCO1A2, DGKB, RASSF9, ZNF70, NIPAL2, OR10T2, ABCB5, ANKRD66, PCF11, NCAPG2, ITPRIPL1, SIGIRR, HSPB6, SMCO2, YIF1A, CYTH3, LMOD2, ZNF496, ZNF777, ENPP5, HDC, TMEM266, NKAIN2, COQ8A, MAN2A2, TBC1D1, CACNA2D4, H1-10, ING3, SLC5A7, MORF4L2, LCE3E, AGRN, TENT5A, MITF, SERPINB13, MAP2K3, C11orf58, ZNF273, TBC1D23, RNASE12, OST4, E2F2, SMIM5, MTAP, CHST2, MAGI3, TPH2, TRAPPC5, MICU2, EMC2, LPIN2, IVNS1ABP, CBLN2, RBSN, NUDT16, MS4A3, UFC1, CMPK2, TCEAL8, GATM, CD27, TTC28, ARID5B, SECISBP2L, TCEAL5, MAGEA10, PTHLH, NAGPA, EYA4, CREB3L2, GAK, UNC13D, BMPER, TMEM8B, FAM120C, LST1, SUSD5, PCED1B, NDUFA6, NR1D2, SYT5, PNLIPRP2, KCND2, NFIB, CHURC1, SDHAF4, ZNF697, SPATS1, TENM1, DEFB119, RIPPLY1, IFI16, TM4SF4, BCL2A1, OR6Y1, PSPH, CNTNAP2, KCNH8, GRID2IP, PRR23C, URGCP-MRPS24, BCAT1, MAN1A1, BLOC1S5, CNOT10, GALNT11, FMNL3, PDE7A, OR52R1, DNAH5, TMEM11, OR51B4, PKHD1L1, MAGED2, ENPP2, RERE, H2BW1, GPR85, PPP2R2B, CCN2, FASTKD4, GUCY2F, TMTC3, SEC24C, COX6A2, FAM199X, EEF2K, S100A7, SLC23A3, CIB1, CEBPZ, CLRN3, EFHB, KIF14, C1QTNF3, SLC26A1, RBPJ, ZFPM2, CYRIB, CYP27C1, MYO6, TMC4, CNTROB, YARS1, PCDH18, RRP8, VPS33B, OR52I1, APOM, GLRX, FABP4, TUT7, OR8B8, EBPL, AMBN, MOB3C, MKX, H2BW2, TOGARAM1, CEP89, ACBD5, PSMD1, OR4N5, KLF13, MYO1A, EIF4E, ADO, MRPL41, RHOC, GPR173, EPN3, MSL2, LIN37, PGK1, RMDN1, SMC1A, SAPCD1, PCTP, ADAM8, SPRED1, IL2RB, AP1S2, NOC3L, PGRMC2, OSTN, FKBP9, MRPL13, S1PR1, SPINK14, SCRN1, SNCA, MRPS25, KCNJ15, TCEAL7, IL12A, COL6A5, NR1I3, GCG, RS1, MET, AGFG1, EEF1AKMT3, PCDH15, CLDN11, N4BP3, GPR37, PCSK1N, VWA7, MTMR11, ALCAM, CABCOCO1, NUP35, CFAP144, LHX9, UBA5, TMEM121B, HNF4G, PSMD12, SP100, SOSTDC1, CTDSPL, ARL14EPL, CNTN3, EFHC1, CMSS1, OR2C3, ELAPOR2, CCDC12, MARCKS, CHKB, OXER1, C6orf47, PDE6B, CHTF8, SSBP1, GOT1, GSR, FCER1G, LIN7A, ZCWPW2, GRM2, VCPKMT, HOXA7, ATP10A, CDH2, CRCP, PGBD5, RFPL4B, CNTFR, PRDX5, SMC6, PREP, PAGR1, TAPBPL, PTCHD1, GRIP2, CDIN1, DZIP1L, SCAMP3, RAB18, UBQLN3, TADA1, ERG28, SNAI2, KCNJ16, OR2T11, ZNF620, HS3ST1, GLI1, UBE2D3, STMN2, PI15, EOLA1, CRB1, CKMT2, OPN4, VDAC2, CRCT1, SLITRK2, GNAI1, IL22, KBTBD6, KCNF1, CAAP1, USP45, RFX7, ZNF569, QRSL1, GUCY1A1, OR12D2, PTPN2, ACAA1, RHOT2, DCAF8L1, SMC2, GABRA3, FOXP4, TLE1, PLSCR2, NR3C2, TSEN34, CENPE, LYSMD1, H2AZ2, HPS3, CCR7, FAM171A2, SRR, LY6G6C, ESRP1, DLX1, MOBP, KRABD3, CRYL1, BTBD7, OR5B3, ABHD14B, CCDC191, GATAD1, S100A6, USP1, SLC25A20, LCE5A, TMEM256, FRMPD3, ASPH, CASKIN2, PGCKA1, OR56B1, NAP1L3, MICAL3, AKT3, FYB1, PGK2, DYDC1, IRX5, MAGEB6, DDAH2, POLA1, THEM4, ZNF250, FOXI3, MKNK1, FGD1, TSR2, HPSE2, GYG1, VWA3A, ZDHHC17, PKHD1, CDH7, LYSMD4, PLRG1, LHX4, COLQ, FMR1, MYL6B, TFDP2, POLD2, KCNA4, OR2T6, CRELD1, PIAS1, LHX8, POC1B, RAB9B, PEX2, HES4, OR10J5, RGCC, SLC2A9, GNS, MUC17, GRK7, LMCD1, MBD4, SH2D4B, TEF, SLFN13, THUMPD2, KCNMB2, ARMCX2, RDH5, ADARB1, H4C8, CTRB1, PCNX4, SHANK3, CNTNAP4, UTS2B, CPB1, GNG5, MOB1B, AOX1, MAGEB1, MAGEE1, CNTN6, HUWE1, KIF5B, WDR86, PRKCI, LEO1, TMEM45A, PHETA2, MFSD2B, PTPRB, TECPR1, SCO1, TMEM127, KCNAB1, WDR91, COL9A1, RBAK-RBAKDN, GMIP, HMGN4, PHLDA1, RPN1, HMGA2, MUC7, MIX23, MYF5, KLF5, IGSF1, PAG1, GNPTAB, NFE2L3, CCAR2, SCAI, TNK2, GTSE1, PLEK2, RNF5, RAB31, ZNF24, SKIC3, EIF3K, FLCN, TAOK3, ALKBH2, MGST2, ALDH1L1, SHMT1, RAB6B, RRH, OR2A5, ILDR1, KIAA0930, GRN, TFB1M, PDE5A, STK26, GIMD1, YY2, ASTE1, CYP27B1, NUS1, EPYC, DHRS7B, FNDC8, RBPMS2, TRAPPC1, SLC46A3, ASB12, GCNT4, NLE1, KIAA1614, CACNG4, ZBTB11, ZNF687, PLOD2, CLEC2B, SDCCAG8, ZNF431, SAXO6, DLL4, KY, BOC, CYP2J2, SPATA46, SP8, ZNF133, IDUA, CRABP2, POC5, MAGEB18, NME7, ITGA4, NAF1, CDH20, KCNJ8, SLCO1C1, C1orf146, CPA3, ZNF746, SCAF11, NAT2, TP53I3, H2AC8, SUPT20HL1, RFPL3, POFUT4, NLRP3, NDNF, CRAT, LRRC34, TXNRD1, CMC1, COL8A2, ARRDC4, SLITRK3, UGT2B7, MAGEE2, ARHGEF9, LEMD1, ZG16, MAP3K9, LIPN, ASB13, ALMS1, ZFP62, GSTZ1, PIP4K2A, GABRE, IKZF4, VPS4B, CEP97, NATD1, INHBE, TIMP4, FUNDC2, MAGEA8, GLIS3, RNF150, NIPBL, IFNB1, UPF2, AKAP7, PIF1, SAMD3, PARK7, LYPD8, GJB7, ERI1, INO80, EFCAB7, AQP6, OR6N1, ZNF12, BAIAP2L1, DAP, MAD2L1, IRGQ, SLC2A11, TMPRSS12, SPRING1, IDI2, GFM1, SLC41A1, STON1, LRIT2, RAG1, CDC7, TNFRSF1B, PRMT5, POMGNT2, GPR101, ATP1A1, TNFAIP2, SGMS1, BOLA1, CACNA1S, PIN1, HMCES, MYOZ1, XCL2, RORC, SCGB1C1, UROS, MMD, PSMB7, LIPC, OR6C76, BEND5, PSMA2, NDFIP2, ACSM4, C6orf52, MAP7D1, KCNE4, RNF13, KSR2, CD1C, AP3M2, ISCA1, MPRIP, DEPP1, MSANTD3-TMEFF1, BUB1, ZYG11B, APOD, NHS, BCL7B, EPHB1, SRSF12, AGA, ADARB2, DHH, ATP11C, FLT1, CRNN, DPY19L4, SLIT2, AMPH, RUNDC3A, MTMR8, RRN3, FHIP1A, PFKFB2, NIT2, BBS9, WWP1, CYP26C1, SH2D1A, KIF26A, NFKB1, BHLHA15, SP6, HTR1B, LMBR1, NMD3, NVL, KCNN2, NDUFS3, TRIM68, BCHE, SMARCE1, COMMD9, ULK4, NGB, PCGF3, LIMCH1, CACNG5, ICA1, CLEC9A, RNASE13, ENKUR, RIGI, ADAR, SPANXN2, PON1, NUP107, ABT1, BAALC, PPEF1, EDNRB, SACK1E, PCDHA3, VIM, REG4, BTBD9, NRBF2, GALK1, DLK1, SLC4A1, NOM1, SPX, COPS5, SERPINC1, ASL, MESD, CD1D, MYH15, CSPP1, PPP1R14D, RBAK, POPDC3, TUBA8, OR2L5, CHCHD1, COL10A1, C18orf63, IL1R2, BMP10, OSBPL7, ADGRF4, ADGRL1, NID1, DCAF8L2, RFTN1, EPHA6, CD1A, CPA4, NEFL, ALOX12, RUNX3, TMEM52B, FREM3, SAMD12, IL17RB, DAPP1, ITPRIP, B3GALNT1, IL20, TAS2R20, MYF6, CFAP69, UQCRB, CD63, PROM2, TMEM14C, SLC13A4, PRKX, IRAK1BP1, CORO1A, DNAJC5B, CCDC102B, OR2Y1, LAMTOR3, CA5B, ELF4, TSC22D1, NOG, ELK3, PLEKHN1, RTP4, PHLDB2, ZNF789, CYC1, PRPSAP2, PAQR5, GNG4, ADGRG5, PKM, HIVEP3, IL18BP, SMG7, EPHB3, TMEM219, MMAA, TMEM61, DPH7, CFHR2, LRIT1, MTHFR, TES, TFG, SNRPF, LMTK2, SLC30A8, PLSCR3, PRSS3, SMIM10, SLC8B1, AOC1, TMEM200A, TM9SF1, GNRHR, COL4A2, KPNB1, OR10A5, ANKRD46, CEMIP2, OTX1, PLEKHS1, CHI3L1, CLEC12B, CCSER1, SAMD4B, OR6K2, TMEM41A, BTN3A1, ST3GAL6, ATP5F1B, HSPA4L, GJC3, ANKRD30BL, PITX3, PEX16, HIVEP2, MED18, ARHGAP36, PTPN13, IFT57, UGT2A2, MMP24, ZNF425, TBL2, LVRN, TRIM26, PTCHD3, UBQLN2, RXFP4, GTPBP10, CTSK, CTXN1, CLEC4A, WNT2, GULP1, CSRNP2, TPD52, NSMAF, ZNF862, EGR4, KIF21B, RAB36, EEFSEC, BTN3A2, SEZ6, FAT4, IRF5, TBKBP1, TENT5C, ATP6V1A, DPP6, ARHGEF2, MPHOSPH10, SULT1E1, CLK1, CNTN1, BMP3, RBM8A, FOXI2, FAH, GPR55, RNF112, GAR1, NUDCD3, NRP1, TAB2, ADD2, ANXA11, CHMP6, PER1, LY6H, ANTXR2, SLC6A14, OR56A3, BMP2, TMEM134, FCRL6, INPPL1, MPPED2, BAZ1B, CFHR5, SOCS6, RTL8A, MCU, KLHL17, CYP2C8, TMEM31, LIPH, RASAL2, RUNX1T1, MYL1, GRM7, POLQ, GLDN, S100A3, HOXD4, MTERF1, CDC42BPA, TIMM23, SAMD15, TMCC3, GOLGA1, VNN2, SH3GL1, PALM3, CLCN4, YTHDC1, AMER1, MUCL1, OTOGL, TDRD6, SPRYD3, CXCL1, GJA4, NAA11, INSL5, FAM20A, TAS2R60, C1S, ZYX, SLC15A5, APBB1IP, MAL, NDRG2, ULK1, AGER, SLC35B4, SHF, TLR8, CLDN20, TMEM117, CACHD1, NPRL2, HTR5A, KBTBD4, PCDHGA7, SUCNR1, FOLR2, TMEM168, OLFM3, BCL9, PARD3, CCDC167, SV2A, SPIN3, ATN1, SLC35D4, GAD2, BNIP3, LOXL2, CNGA2, CD177, WIF1, IRS4, C1orf159, MPP7, PKP4, RBM15B, STON1-GTF2A1L, CDC20B, FGL2, PALS1, RBM34, MIPEP, NCOR2, ACP3, GPR21, IKBKE, WDFY3, GUCA1C, H2AC7, ANKRD13B, DCTN2, PYROXD2, SYN2, CEP95, ARHGEF26, SYTL2, EPB41L2, ZNF787, OR14C36, PDE12, ITSN2, ADCYAP1R1, SIRT1, TMTC1, OR2M3, SLC41A3, TMEM74, HJV, FETUB, STARD13, RRP15, TPMT, PCDH7, CFAP90, CEBPZOS, LEF1, BPGM, REPS2, WARS2, KRTAP19-1, WASHC3, OR6B1, KCNC1, HOXA9, DSG4, WLS, ACTRT1, ACTRT3, PADI4, TBC1D9, IL27, TRAPPC2, RETREG1, SLCO5A1, TRMT112, PDZK1IP1, LY6G6D, SLC1A2, TUBAL3, DCTN3, PRKRA, CCDC89, SLC10A6, DRP2, LTA4H, CFI, OR51A4, UTP20, AKAP9, CD99L2, RAD51D, PFDN6, CREB3L1, MEX3B, SLC12A6, HAT1, ZNF467, ZCCHC24, KLHL18, TOP6BL, CREB3L3, SMDT1, HEPACAM2, LBR, GNPDA2, CPN1, DCK, ZMYND10, IL1B, ARPC5L, SKA3, B4GALT4, OR8B4, MYO1G, ABTB3, MFSD8, PTPN18, IRX3, GATB, HLA-DOA, SLC8A1, CIMAP1C, METTL14, LBH, TMPRSS11B, HDAC2, POGK, AVEN, MYOM1, FKBP6, SDR16C5, OTUD7A, RAP2A, KLHL33, CLINT1, CCER1, NXPH1, KLRF1, ITGB2, RNASE10, EFHC2, C1orf21, ABCE1, GGCT, ZNF32, GDPGP1, TFAP2A, RGL2, RGS16, CD1B, INTU, TG, PAQR9, CX3CL1, KICS2, UTP23, SUMF1, QTRT2, TBC1D30, LONRF1, KCTD1, ETNPPL, PPP3R1, LDB2, CTDSP2, OR6V1, CACYBP, SLAMF8, TRAF4, MT1HL1, NR0B2, TRH, HLA-DQB1, MEPE, IFRD1, NLN, RELL1, ANKEF1, NKAIN3, ZNF25, BRCC3, VGLL4, SETD1A, UMAD1, MAS1L, NANOS3, GLRB, TRPC4AP, ABCF3, SLC16A1, FAM216B, DOCK11, PTEN, GPR12, HDAC7, ATP5MF, ZNF519, EXOC2, HOOK2, MTO1, CDHR3, ZNF22, OXR1, USP21, MAEL, NEXN, TRAF5, HLA-DOB, S1PR3, STPG1, ST6GALNAC3, PRUNE1, CLEC3A, IL19, SRSF11, CDH12, EDAR, TRIM50, MASP1, DAGLB, MARK3, FOXO1, CCDC71L, LYPD3, APLN, EVX2, SLCO1B3, SNX13, KLRC1, CFAP107, POMP, PIGS, SH3BP5, KRTAP19-2, PPM1J, MAPK8IP2, KLLN, IL34, NOTCH2, ASPM, XKR9, UBE3D, VEGFD, C1orf115, MCMBP, AGPAT4, OSM, DUSP6, NR6A1, MGARP, FBXO33, TAF6L, PRB4, IL20RB, A4GNT, ARNT, LRRC38, UBE2O, SLC13A5, DACH1, ZBTB39, CFAP36, CST9L, POU6F2, FLRT2, ABHD12, GNE, MSANTD3, AKR1B15, FAM47B, HSPBP1, ADGRG6, HLA-DMA, ZNF727, MED7, RSPO2, KCNJ18, F2RL3, TST, TUBA3C, TMEM272, SUPT20HL2, B4GALT7, MCAM, TRPM4, IPMK, PDGFC, SLC12A8, ZNF438, PINK1, PARP3, VWDE, LAMA1, PDLIM1, JMJD4, CEP135, RAP2C, RRP9, ZNF782, TIPE2, ST3GAL5, PPP1R1A, FCAMR, PSMA8, LIMD2, FGF17, TNNT2, GPR62, IL18RAP, LSMEM1, RBPMS, KRTAP13-2, H4C5, CAPN11, PRICKLE1, RFXAP, LIPJ, PAM, ATP2C1, RGS21, CEACAM1, NIPA2, ZIC1, MACF1, BEST4, IL36G, GPSM3, FREM2, SLC18B1, IFT80, DPPA5, DCAF15, RBP3, IFIT2, SLC22A13, DDX56, LDLRAP1, WNT2B, PRRT2, THNSL2, MRPL10
Column: supp_gkv1491_nar-01150-met-k-2015-File010.xlsx-ChIP-seq_defined_target_genes-NOTCH3_ChIP-seq_defined_target_gene_list_2781
Caption: SUPPLEMENTARY DATA

Genes (462): ADARB1, ACP3, KRT32, IL36G, RNF13, IL12A, CHODL, CLDN11, LENG1, CDX2, ING3, C8orf58, BEND4, LYPD3, TEX13B, HSPA1B, NR1I3, RNASEL, EGR4, LSM6, KCNMB2, HSF2, TMEM52B, SOX9, TEF, NDUFS3, MANBA, SCRN2, C12orf57, IRX5, STARD3NL, FREM2, BEST1, CREB3L3, CSPP1, SLC23A3, PIN1, IL6, ATP2C1, RAB36, TUBGCP2, TMEM139, NENF, TP53I3, DNAJC5B, MSANTD3, DPH7, PDE10A, TAPBPL, CTIF, WNT2, C1orf116, DACH1, LRIT2, MAS1L, SRP19, CDIN1, USP45, RGR, TOGARAM1, SIGLEC10, PUM1, TMEM117, PBX2, CNTFR, H1-6, SLC39A1, EBLN1, WNT4, TSC22D1, PIAS1, AMOTL2, MPHOSPH10, HLA-DRA, TPMT, CPA3, AGPAT4, FGD1, RBPMS, KIF13B, DNAJB5, ARRDC4, GUCA1C, TOP6BL, TMC4, RGL2, NDFIP2, DUOXA2, TTC22, MED13L, ZFHX4, SOX2, SAXO6, HCCS, AMIGO2, L3HYPDH, ARHGEF9, RGS16, BEND7, SQOR, CNTN3, GLS, TRAPPC5, BRI3, WNT2B, ETFRF1, TMEM39B, IGSF3, OR2T11, ADAMTS19, MARK1, BMP3, MYH15, ZFAND1, BPGM, TUBA8, TEX35, MED18, CPB1, ITPRIPL1, TTLL5, ASB13, ABTB3, CEMIP2, THUMPD2, MYORG, HIVEP3, SDHAF4, SAMD4B, LIPC, NOTCH4, CNNM3, ABT1, QTRT2, DSG4, EYA4, OR10K2, PINK1, PCF11, SCARA3, MED7, CSRNP1, FGB, HEY1, NR3C2, IL34, SP6, KY, NDRG2, ZNF727, CLDN2, CNTROB, RNF5, RAD51D, ZNF777, TAF6, GFRA1, LUM, USP43, SMDT1, TCHH, CYP26B1, DLL4, BRD2, TBP, PTPN13, SMG7, ATXN7L1, USP13, MAP7D1, ABCB8, RARA, DOP1A, MAGEE1, INTU, C1orf21, RASSF9, VBP1, ZNF804B, YWHAG, ASB12, OXER1, DTX4, PAQR9, VGLL4, MAN1A1, NID2, COL9A1, SLC13A5, FGF2, NME7, NKAIN3, TM2D3, TIPRL, RNF223, CD99L2, HIVEP2, PEX16, RIPPLY1, NEURL3, POLQ, TTPA, GTSE1, MPP1, RFX6, CKMT2, CCDC167, PTPN18, PCNX2, SIAH2, USP22, ZNF431, UBFD1, KLHL18, TM4SF4, BMP2, SCAF8, FCRL6, S100A7, SLC16A13, DCAF15, C6orf141, OTX1, CCNC, OSBPL7, ADCYAP1R1, PHETA2, KCNJ16, BLOC1S1, KRTAP13-2, AP4M1, TMEM11, IMPA1, ESRP1, ERBB2, SRP9, KCTD8, RAB9B, CREB3L4, LMBR1, FAM3C, HLA-DMA, BBS12, IKZF4, GOLGB1, CCDC191, OPN4, PGCKA1, CCAR2, CNOT10, MOB3C, FANCM, BCL6B, SCAP, PPP1R14D, LMOD2, DCTN3, TRH, CCR7, IL1B, EMP1, CEBPD, TNFRSF1A, DHRS7B, VDAC2, UTP20, PCGF3, HDDC2, SLC6A14, KLF5, PCED1B, FOLR2, PHLDB2, CCSER1, SLC38A1, IFT80, SLC12A8, STARD13, FETUB, GATAD1, EBPL, TRPC4AP, HSPA4L, ITSN1, EDAR, SCYL3, CDHR2, HES4, SLC41A1, AGER, TNFAIP2, GCNT4, SMAD4, SMIM3, ZCCHC18, VSX1, VEGFD, DEPP1, B3GALNT1, AP3M2, BAZ2A, MRPL41, RAB41, EPHB3, MAP7D2, UNC13D, UGT2B7, CNTN1, RASAL1, DNAJC13, GFM1, RGS8, SLC25A20, ADH7, MGST2, CHCHD7, GRAMD1C, USP1, SNTG1, ADGRB3, ERMP1, TNK2, IGFBP1, CYC1, LAP3, SLC8A1, TMEM272, NAP1L3, CTDSPL, LTA4H, SPAG16, ZNF669, HP, AKAP9, NCOA1, FMO4, PADI4, MBD6, CA5B, UBE2D3, LRFN5, DCD, ZNF273, TXNRD1, MAGI3, NEK10, OLFM3, FARP2, EVC, ACTRT3, GAS2L3, FAT4, ISG15, RNF144B, NCR3, ABHD12, NAA30, TMCO5A, FAM228A, INHBE, QRSL1, FAM131A, TPD52, CAAP1, IL17RB, TMEM45A, MEX3B, RBPJ, CLCN3, HADH, ALPK2, HES1, MAP2K3, BICC1, ZNF774, MPRIP, MUC3A, DUSP23, CTSO, TRAPPC2, LST1, APOM, P2RX3, GHSR, SLC16A11, ALOX12, SHMT1, H2AC8, UBQLN2, ARNT, ROBO4, TMEM62, CACHD1, TMEM256, GPRIN3, RXFP3, AGFG1, NDUFA6, TRAPPC1, NAF1, SYTL3, H2AC7, CFI, RAB6B, TRPM4, SLC2A11, OPN1SW, NATD1, NCEH1, CRCT1, TMEM106B, RAP2A, LMTK2, MCU, KCTD7, SMIM10, DNAJC3, LHX9, FOXO1, CERS6, SLC41A3, DUOXA1, SPX, ADGRG6, PDZK1IP1, IRX3, REPS2, PGK1, USP11, KCNJ15, CPA4, HEXA, CPN1, INPPL1, GGCT, MYOM1, SOCS6, TSR2, SLC25A31, GSX1, ADGRG5, HLA-DOB, SPATA20, TAP1, MTO1, PRICKLE1, CYP26C1, SAMD11, SLC39A12, NPY2R, PLPP5, MARCKS, CHMP6, TMEM31, ZNF789, EMILIN2, SPATA46, RBFA, PKHD1L1, SULT1E1, KRTAP5-9, HMCES
Column: supp_gkv1491_nar-01150-met-k-2015-File010.xlsx-ChIP-seq_defined_target_genes-PBX1_and_Notch3_common_target_gene_list_621
Caption: SUPPLEMENTARY DATA

Paper: PMC4838354
